Paper: PMC8397254
Gene lists read by software from the paper's tables and supplementary files (Rummagene). Names were converted to human gene symbols, whatever the organism studied; row order is not kept.

Column: am1c06752.nxml--gene
Caption: RT-qPCR from RNA kit (Bio-Rad, USA). The primers that were employed are listed in **Table 1**  Primer Sequences for Target GenesGAPDHRUNX2BMP2OPNOCNCOL-IOSN
Genes (5): BGLAP, BMP2, GAPDH, RUNX2, SPP1
